Paper: PMC10894174
Gene lists read by software from the paper's tables and supplementary files (Rummagene). Names were converted to human gene symbols, whatever the organism studied; row order is not kept.

Column: 11_2023_Article_1848.nxml-Table_2-Genes
Genes (30): IL13 TGFB1 IL5 C1QA TNFRSF1B IL4 BAX C3 LDHA TNFSF13 GAPDH IL2 MIF AGTR2 ICAM1 BAD IL6 TNF ACTB TFRC HPRT1 C2 IFNG TGM2 PTEN AGTR1 CXCL8 IL10 CXCL1 C1QB

Column: 11_2023_Article_1848.nxml-Table_3-Genes
Genes (26): CXCL8 MIF IL2 IL4 C1QB AGTR2 IL6 C3 C1QA PTEN TGM2 IL5 ICAM1 CXCL1 TNFRSF1B TGFB1 TFRC IL10 C2 IL13 BAX BAD TNFSF13 IFNG TNF AGTR1

Column: 11_2023_Article_1848.nxml-Table_4-Genes
Genes (29): PTEN C2 C3 CXCL8 IL5 C1QB IL10 IL2 GAPDH CXCL1 ACTB AGTR2 TGFB1 MIF IFNG BAX TGM2 IL4 LDHA BAD IL13 HPRT1 IL6 TNF TFRC TNFRSF1B TNFSF13 AGTR1 ICAM1

Column: 11_2023_Article_1848.nxml-Table_5-Genes
Genes (5): PTEN TNFRSF1B TGFB1 TGM2 IL2
